Paper: PMC5127835
Gene lists read by software from the paper's tables and supplementary files (Rummagene). Names were converted to human gene symbols, whatever the organism studied; row order is not kept.

Column: fphar-07-00449.nxml--MetaCore_Cortellis_Therapeutic_Drug-target_direct_Interactions
Caption: and not for their use, so not only anti-neoplastic agents are listed in Tables 3–**6**  A sub-list of Set A genes with the correspondent selected druggable gene category and source of information obtained using the Search Druggable Gene Categories tool on DGIdb, where a druggable gene category is a group of genes that are thought to be potentially druggable by various methods of predictionSearch termACACAADAMTS10ADAMTS5AGTR2AKAP2ATP1A1BTG2CDC27CDC42BPBCXCL1CXCL12DAZLDEKDGKQDPP10EFNA4ERGFOXF2FRKGPR82GTPBP4GUCY1A3HSD11B2IPO7JMYLARSLATS2NAPEPLDNLKPA2G4PAFAH1B1PDGFDPPP1R13LPTHRBM5RIPK3SENP7SIK2SLC25A15SLC6A6SMG1SRPK2SYT11TAF7TAOK2TIMP1TOMM22UPF3BUSP36VDAC1ZC3H12D
Genes (6): SRPK2, HSD11B2, ATP1A1, GBF1, ACACA, AGTR2

Column: fphar-07-00449.nxml--Unnamed_1
Genes (33): HSD11B2, RBM5, ADAMTS10, RGS5, DGKG, GUCY1A1, PTH, PADI4, ZNF286A, SLC6A6, DGKB, SLC25A15, TAOK2, LACTB, BTG2, TIMP1, VDAC1, BSN, LATS2, CDC42BPB, DGKA, RPS12, FRK, CXCL12, ACACA, SIK2, AGTR2, ATP1A1, NLK, GCNT3, CXCL1, ADAMTS5, SRPK2

Column: fphar-07-00449.nxml--Unnamed_2
Genes (25): LATS2, RPS12, CDC42BPB, FRK, ACACA, RGS5, SIK2, DGKA, TAOK2, LACTB, ZNF286A, GUCY1A1, GCNT3, NLK, ATP1A1, HSD11B2, SRPK2, PTH, RBM5, BTG2, PADI4, ADAMTS10, AGTR2, TIMP1, SLC6A6

Column: fphar-07-00449.nxml--DGIdB_Drug-Gene_Interactions
Genes (18): CEACAM3, VDAC1, PADI4, CXCL12, ADAMTS5, PPP1R13L, ACACA, TAOK2, SLC25A15, PDGFD, FRK, PTH, HSD11B2, SRPK2, ATP1A1, DEPTOR, AGTR2, LARS1

Column: fphar-07-00449.nxml--DGIdB_Druggable_Targets
Genes (51): HSD11B2, GTPBP4, DEK, SIK2, TIMP1, SLC25A15, ATP1A1, FOXF2, PTH, USP36, EFNA4, NAPEPLD, SYT11, DAZL, SMG1, ZC3H12D, RIPK3, PDGFD, SLC6A6, UPF3B, BTG2, GUCY1A1, PAFAH1B1, CDC42BPB, CDC27, TOMM22, LATS2, CXCL12, PA2G4, ERG, LARS1, TAOK2, PALM2AKAP2, DGKQ, ADAMTS10, TAF7, IPO7, RBM5, FRK, CXCL1, ACACA, ADAMTS5, JMY, SENP7, VDAC1, NLK, DPP10, GPR82, SRPK2, PPP1R13L, AGTR2
